Paper: PMC5362473 (part 2 of 2)
Source: Rummagene, which extracts columns of genes from supplementary tables. Genes are given as human symbols even where the study used another organism, and not in the table's order.

Column: oncotarget-08-15136-s007.xlsx-shared_genes-Shared_A-H_S-H-specific_gain_118
Caption: (5 genes, P = 0.0082), and death (5 genes, P = 0.0088) (Figure 3, **Supplementary Table 9**)
Genes (113): PPP1R37, CLEC9A, RASSF8, SLC15A3, ETV6, MS4A4A, PTGDR2, TRAPPC6A, PRH2, OLR1, EXOC3L2, PGA4, PRB2, TMEM109, DDB1, ETNK1, MS4A12, VASP, KLC3, SAXO4, KLRC4-KLRK1, PPP1R13L, ZP1, NKPD1, GPR19, SDHAF2, DUSP16, CYB561A3, BLOC1S3, CLEC12B, CMAS, KLRC2, LRP6, RTN2, TKFC, MS4A13, KLRC1, MS4A14, BCAT1, VWCE, KCNJ8, PGA5, MS4A1, LDHB, KRAS, YBX3, LMNTD1, MS4A6A, MS4A8, TMEM138, KLRK1, PRH1, PLEKHA5, MS4A10, ERCC2, CREBL2, PGA3, POLR1G, MS4A15, TMEM132A, VPS37C, PDE3A, GOLT1B, ERCC1, CD5, PPM1N, AEBP2, CDKN1B, MS4A3, DNAI7, MANSC1, GYS2, CLEC7A, CLEC1A, CCDC86, KLRC3, RERGL, GABARAPL1, PRB1, CLEC1B, MS4A6E, MS4A2, MARK4, C2CD5, CAPZA3, PLCZ1, CD6, TMEM52B, PRB4, IAPP, RECQL, MS4A5, ABCC9, STYK1, CPSF7, KLRC4, KLRD1, ETFRF1, MAGOHB, PRR4, IRAG2, OPA3, CKM, PRPF19, SOX5, PYROXD1, MS4A7, ST8SIA1, PRB3, FOSB, TMEM216, BCL2L14, PIK3C2G

Column: oncotarget-08-15136-s007.xlsx-shared_genes-A-H-specific_loss_2313
Caption: (5 genes, P = 0.0082), and death (5 genes, P = 0.0088) (Figure 3, **Supplementary Table 9**)
Genes (1855): PAM, EXOC1, CRLF2, MBP, CEP120, CFAP184, PHF19, CDO1, FAM241A, RACK1, YIPF7, TMEM131L, STK32A, GABRB2, CNTRL, MRNIP, SPOCK3, RUFY1, TRPM6, FUT7, GPR107, GLE1, MEGF10, NMRK1, ZNF189, SCARB2, SCOC, CSF2, TEK, CCDC158, SLC25A46, SULT1B1, OR1N2, HOPX, SRFBP1, NEUROG2, PCDHGA8, BAAT, ANXA1, MEPE, ZER1, CNOT6, S100Z, ANP32B, CSN2, PLAC8, OR13C2, MYOT, MRFAP1, BOD1L1, CCDC149, PCDHGA11, CFDP1, SLC36A3, CSF2RA, NAAA, TMEFF1, LCN9, AFF1, EBF1, AK8, PRR7, USP17L10, FAM13B, IL17B, C1QTNF2, RAD17, BTNL9, HERC6, HSD17B11, N4BP3, HIGD2A, GRHPR, WDFY3, NFXL1, CCNI, HMHB1, CPZ, CXCL3, PLRG1, JCHAIN, GRPEL2, EXD3, SEC16A, SLC26A1, MSX2, TRPC3, BNIP1, LRRC19, SLC6A7, GNA14, AP3S1, GNE, NR4A3, SAR1B, PSD2, MUSK, S1PR3, GNPDA2, CAAP1, LINGO2, CXCL14, TAF7, PKD2L2, DENND1A, FAM170A, MND1, C5, UGDH, ECM2, THAP9, CWC27, GARIN3, CRACD, CFAP95, SPATA31A3, TRIM32, C4orf46, UGT2A3, PTCD2, USP17L24, ZGRF1, LVRN, SVEP1, SIMC1, CPLX2, KIT, SPINK6, NOP16, SNCB, RNF145, LHX2, NSMF, ADRA1B, CRHBP, TRIM41, TIGD2, SLBP, HTT, RAB24, PGM2, CXCL8, ZNF300, DHRSX, HBEGF, ANAPC2, GAB1, MMAA, SREK1, ART3, IBSP, MARVELD2, TMEM150C, STK32B, MAN1B1, QNG1, FBN2, MSMO1, ARHGEF37, YTHDC1, PIK3R1, PROP1, PCDHGB3, FHDC1, DMP1, OR1K1, SMIM15, INPP4B, CD180, AP3B1, SWI5, TLE4, ERP44, FIP1L1, IFNA5, AMTN, CAMK4, PDHA2, OR1N1, MYL5, IRF1, FGA, ZSWIM6, GRSF1, CCDC183, CACNA1B, PDE4D, AKNA, MACIR, STARD4, DNAJC25, CHST5, DAPK1, SLC4A4, RASEF, HTRA3, MUC7, ITK, SQSTM1, TNC, HRH2, ZMAT2, POU4F2, SHISAL2B, HAVCR1, NELFB, IFNK, ANTXR2, FAXDC2, LMAN2, OR1L1, PSAPL1, EDNRA, USP17L30, ZNF484, F12, TCERG1, GASK1B, NUTM2F, PCDH12, IGFBP7, AMBN, PRDM12, FTMT, BDP1, UAP1L1, TTF1, GADD45G, RBM22, ALDH1A1, UGT2A1, GNAQ, OCIAD1, AOPEP, CDC26, NREP, MATR3, IL3, GABARAPL2, GLRB, FGG, SEC24D, RPL9, RAPGEF1, KDM3B, ZNF721, DNM1, PCDHB12, PRKG2, AFF4, KLF4, WWC1, CSNK1G3, PCDHGB7, PPARGC1B, TAF9, C9orf40, TMPRSS11A, H2AZ1, SLC30A5, CKS2, FBXW11, NOA1, ODAPH, PPP2R2C, GABRP, SPATA31D3, SURF6, SH3BP2, ENDOG, ELOVL6, COX18, OR5C1, EIF4EBP3, GLT6D1, ZNF462, PDE6A, RGS14, PPP2CA, WNT8A, HSPA9, PCDHA10, RAP1GDS1, SPINK13, CEP135, MOB1B, SHC3, RPL34, TRAPPC13, RALGPS1, PPIC, CCNG1, RPL7A, DDX46, AFAP1L1, PCDHGB2, LHX6, MTAP, SLC10A7, MFSD8, KCNIP4, AFP, CSNK1A1, IL9, CHST6, CCDC112, USO1, SEC31A, EVC2, ZNF483, NIPAL1, NUDT9, ERCC8, OBP2A, XPA, OR1J4, ANXA10, MRPL41, OLFML2A, ST6GALNAC6, NAA15, CFAP157, TOR2A, OMD, TCF7, ZNF782, NR3C2, OBP2B, DIMT1, RMND5B, TRMT10B, KIF20A, DPH7, PPP3R2, SLC2A8, ENOPH1, GPR78, GRXCR1, URM1, PCDHA8, PIGG, AGTPBP1, PPP3CA, EPB41L4B, KIAA1958, PHOX2B, PCDHGC4, SFRP2, ADAD1, FRMD3, CLGN, TBC1D1, SEMA4D, FAM53A, CDK7, ELOVL7, HK3, BBLN, NCS1, FAM193B, LRSAM1, IL5, PTCH1, GM2A, SCFD2, PCDHB14, SUSD3, UBE2D2, RGS7BP, GBGT1, STIM2, GABBR2, POLR1E, LARP7, SH3TC1, CCIN, ZBTB49, SET, NPDC1, ZFP1, SSNA1, RNF14, SMIM3, CTSL, COX7B2, ALAD, COL5A1, GRM6, ARRDC1, SPATA31A6, TMEM203, HHIP, SV2C, TERF2IP, OLFM1, FBP2, PCDHA9, SLC49A3, SLC9B1, PCDHGB4, PAX5, ZBTB43, TRIM60, HDHD3, NOP14, ORM2, TRIM2, STC2, LYRM7, RAB28, KIAA1191, CDKN2B, HEMGN, TUBB4B, FGF18, EVC, NANS, RNF180, RNF212, ZNF454, NPFFR2, JADE2, SFXN1, UNC5C, SLC75A1, GTPBP6, UGT2B7, USP17L5, GMCL2, PCDHB4, FBXW2, MGAT4B, CCNA2, OR2K2, ADAMTS6, NDFIP1, SETD7, SLC2A6, PRSS12, NUDCD2, ABCA2, PRXL2C, RGS12, SPATA31E1, GDA, UCHL1, IK, SOD3, SURF4, SLC28A3, NDUFA2, PPP1R26, ARSB, SH3PXD2B, C5orf24, CABS1, DOCK2, KLHL9, KCNT1, MED7, DIRAS2, TOMM5, CANX, GRXCR2, SHROOM1, SNCA, HSPA4, PCSK5, DHX15, RASL11B, RBM18, ERBIN, EDF1, MFAP3, BARX1, IGIP, TBC1D13, ZBTB34, ZNF474, DIAPH1, PCDHGA3, NTNG2, PTGES2, TEC, PRUNE2, PCDHB10, CERCAM, PRR16, CORIN, DCLK2, UGCG, FAF2, TEX10, ANAPC4, USP17L27, PCDHB7, TMED9, YTHDC2, RARS1, SLC35D2, FSD1L, BLOC1S4, ASMT, TMEM175, ANKHD1-EIF4EBP3, POU4F3, RFK, RORB, ZNF354C, GTF3C5, TRIM52, SLC22A4, JAKMIP1, NSA2, ADAM19, CORO2A, GALNT12, CRB2, TMEM33, LCORL, PCDH18, MAML3, PABIR1, CNOT8, TUT7, USP20, CDKL3, FAM120A, LRRC66, UBQLN1, USP17L29, DELE1, NELFA, MOB3B, LRAT, OR1Q1, LRPAP1, ERCC6L2, USP17L18, MORN5, RXFP1, ATP10B, LAMC3, SH2D3C, EEIG1, BBS7, USP17L17, TXNDC8, TRPM3, IL15, FBXL17, FCHSD1, UVSSA, FGD3, PPP2R3B, UNC5A, SNCAIP, ABLIM2, SEMA6A, TTC1, SYK, NSG2, ODF2, HSD17B4, HAND1, PKD2, PRELID2, FAM169A, MAEA, TMPRSS11F, SPINK1, OR13D1, USP17L15, SMAD1, TMEM141, PWWP2A, CIMIP2A, LCN6, HSD17B13, TLR6, APBA1, CSN3, GRIN1, RASSF6, MAPKAP1, POC5, PCDHB1, FBXW7, TMEM170A, AFG2A, APBB2, IQGAP2, BICD2, ZFP2, EXOSC3, TSC1, TSPAN5, ACTL7A, ZNRF1, FBLL1, HMX1, TOR4A, CARD9, STX17, ARAP3, ASPNAT, CEP78, IL13, DIPK1B, SMIM20, PTTG1, FGFRL1, NMUR2, ADH5, HMGXB3, C5orf52, CYLC2, TMEM250, ZCCHC4, BDH2, RNF44, PPBP, KCTD8, NTMT1, MRRF, SLC9B2, KYAT1, G3BP2, FHIP1A, DOK3, C9orf50, WDR36, POLE3, ANKRD17, CLTB, CCDC180, SLC26A2, PSMB7, ADH1C, ECPAS, G3BP1, ADH7, SLC25A48, KIF2A, AFAP1, CENPH, PSAT1, TNFSF8, KARS1, ELP1, RELL1, CNTNAP3B, ANXA6, TJP2, TLR4, NUP214, PCDH1, RBM47, CTNNA1, GSX2, BRD8, PDGFC, SIL1, CCNJL, ZFAND5, MXD4, AP1AR, FNDC9, BTNL8, TRPC7, RCHY1, NEURL1B, SMARCA5, CD38, TNIP3, RNF183, SLC30A9, PFDN1, GBA3, CXXC5, TNIP2, SEPSECS, NIPAL4, HGFAC, FIBCD1, ZCCHC10, MXD3, THOC3, SHROOM3, GSN, CDK9, QRFP, WDR19, JAKMIP2, HARS1, SARDH, SNX30, SPMAP2L, DOK7, REEP2, ACOX3, TMEM156, USP53, SH3TC2, DNLZ, RC3H2, N4BP2, NOTCH1, ADH1A, OR2Y1, SULT1E1, TNPO1, PCDHGA5, LRIT3, PIP5K1B, GABRB1, CARTPT, RPS14, COPS4, CERT1, CYSRT1, SORCS2, C8G, SLC36A1, CCDC125, SUSD1, PHF2, GFRA3, LSM6, C9orf153, SH3GLB2, NOCT, COMMD8, FAM120AOS, MCCC2, FAM184B, TMC1, LARS1, FCN1, BST1, OR1L3, CDKL2, WHRN, FBXO10, FRAS1, GABRG1, SGCB, DCTN4, ADD1, GTF2H2C, ALG2, ZMYND19, GRIA2, SPATA31A7, NPY5R, HPSE, MSANTD1, SKP1, PCDHGC5, TPRN, GFPT2, ATP6V1G1, ZNF510, UBTD2, PGRMC2, ABO, SMR3A, NUDT12, USP17L13, FSTL5, SREK1IP1, TADA2B, PTPA, EGF, PCDHA13, NIPSNAP3B, SNX24, HABP4, HSPA5, CCNB1, ATP5ME, KIF4B, MRFAP1L1, ZBED8, MACROH2A1, NUTM2G, PRPF4, CLNK, SLC39A8, MYOZ3, STK10, OR1L4, MGAT1, UGT2B28, SLC25A51, REST, IGFBPL1, PAICS, GKAP1, HSD17B3, SLU7, GOLM1, SERF1B, ALDH7A1, ARL14EPL, PCDHA2, FAT4, ZNF879, GIMD1, INSYN2B, VAV2, EPHA5, ROR2, NAA11, AIF1L, ADRA2C, FAM153A, ARHGAP24, HMGCR, EREG, RNF4, PAEP, CXCL2, WDR55, SLC71A2, ANK2, IPPK, MMRN1, ADGRD2, AKAP17A, FAM47E, CXCL1, PI4K2B, SCAI, EMCN, SMAD5, NFIL3, ARFIP1, PCDH10, TOR1A, GAS1, SPATA31D4, GAK, TTC29, NICOL1, AK1, PFN3, TMPRSS11B, SLC46A2, FCHO2, GAPVD1, RPS3A, AIMP1, RABL6, FOXE1, PDS5A, TBC1D9B, CEMIP2, ETNPPL, NSG1, TSTD2, SLC2A9, HDAC3, C9orf72, IFNA2, ADAMTS3, FXN, CLINT1, WNK2, ZNG1F, TNFSF15, LAMTOR3, MIGA2, OTUD4, PCDHGA6, CHSY3, BSPRY, PCDHA12, BTC, LRRC26, PPARGC1A, HSDL2, RBM46, GDF9, RRH, FPGS, NAIF1, GLRA1, ASS1, DCAF4L1, MAD2L1, FGB, PCDHB16, PCDHGB6, NME5, ASB6, CD14, CTBP1, SEC24A, ARPC5L, MVB12B, FER, HSPA4L, SYNPO, CDHR2, LGI2, PGAP4, PTGR1, UIMC1, CCSER1, PHPT1, MAN2B2, TRMT10A, CIZ1, FAM114A2, MRPL1, CXCL10, C9orf43, UBLCP1, SPINK5, EGR1, TACR3, CTNNAL1, USP46, CPE, CC2D2A, ERVMER34-1, NDNF, HELQ, OR13F1, STING1, PGGT1B, PRKACG, HNRNPDL, SPTLC1, ENTPD8, TKTL2, ABHD17B, ZFYVE28, DPM2, SGCD, USP17L19, B4GALT7, PDGFRA, DUSP1, HNRNPK, SLC7A11, PDLIM4, NRARP, HTN3, MED27, ANKS6, BARHL1, ZNF732, NKX3-2, CNGA1, PCDHA7, INPP5E, PCDHGA4, ARAP2, ZAR1, TIFA, SPACA9, CXCL5, TSPAN17, MANBA, ARHGAP10, EHMT1, GCNT4, ADAMTS13, ANKHD1, HAUS3, CENPE, DMRTA1, ACSL6, PCDHA5, SH3D19, MRPL50, TAL2, IFT74, FAM47E-STBD1, LETM1, CARD19, GTF3C4, PBX3, SERF1A, PANK3, SPATA31A5, GTF2H2, FANCC, TBC1D19, LHFPL2, MRPS27, PPAT, RPL12, LOX, STRBP, UQCRQ, RNF38, NFKB1, GNPDA1, NDOR1, RAB33B, TMPRSS11D, ABRAXAS1, C9orf152, CCNI2, BOD1, SLC36A2, GNG10, ASIC5, LCN10, KLHL5, SMN2, BEND4, LARP1B, CWH43, TICAM2, ZNG1E, CFAP77, PHYHD1, SLC23A1, STAP1, ENG, TBC1D14, WDR31, TMEM165, TDRD7, NPNT, TGFBI, CREBRF, CTRB1, DYNC2I2, PDE6B, RUFY3, SLC4A9, INTU, GYPB, INTS12, SAP30L, TSLP, ZNF366, NDUFC1, QSOX2, ABCE1, LNX1, SEL1L3, SLCO6A1, OCIAD2, TLL1, RGS3, CDC23, EPB41L4A, MED22, PTGS1, TIMD4, PDCL, SHB, FBP1, FGFR3, AFM, HNRNPA0, SPOCK1, MRPS2, OR13C3, GUCY1A1, CENPP, OR1L8, P2RY8, PLCXD1, PCDHGA10, NAF1, FLT4, KGD4, SECISBP2, SGMS2, GAR1, NEUROG1, ABHD18, PTGDS, CDC42SE2, PRSS48, ZBTB6, ARSJ, OR1L6, PIGY, SLC25A25, ADAMTSL2, NSUN7, TBCK, OTP, NOAZFP, GUCY1B1, KCTD16, DCHS2, OR13C9, ZBTB26, FAM78A, LEF1, PRDM8, IPO11, EIF4E1B, OR1J1, RFC1, SPDL1, ZNF518B, PHYKPL, USP17L28, CLOCK, PNPLA7, TMEM174, MYMK, NIBAN2, RANBP17, ISOC1, IL2, SLC25A6, TBC1D9, INVS, ADAT1, RASGEF1C, COMMD10, NKX6-1, MELK, SLC34A2, SCGB3A1, CXCL9, ACTL7B, CISD2, METAP1, WDR1, PTPN3, SLC22A5, SPATA31A1, EFCAB9, TXN, SPON2, FGFBP2, FGFR4, TRAF2, PGM5, MSANTD3, PABPC4L, WDR41, RABGAP1, ARHGAP26, SAPCD2, DCK, UBA6, REEP5, CACFD1, C5orf63, NR5A1, HS3ST1, MEGF9, SMIM14, WDR38, ZNF595, SOWAHB, DEFB131A, LCNL1, ZNF618, CYFIP2, NDST4, PDCL2, PCDHB5, IDUA, TRUB2, SMC2, PTTG2, GALNT10, GRK4, HNRNPH1, TMEM245, LSM11, SLC44A1, ZNF718, ADAMTS19, LEAP2, HTR4, COL23A1, CPEB4, ARSI, DRD5, PCDHGC3, PPP6C, MYOZ2, PRDM5, NMU, PURA, GFI1B, ENPEP, LMNB1, CDK5RAP2, MCUB, DCANP1, MAST4, SHOC1, OR13C5, UGT2B4, TMEM129, SDAD1, JADE1, GRIN3A, CTSO, CYP2U1, DBH, ELMOD2, UGT2B10, HPGDS, PLPPR1, RELL2, GGTA1, CFI, DOLPP1, LDB2, ATOH1, SEC61B, DNAJC18, CDX1, MGST2, SLAIN2, PCDHGA12, ARL10, GK2, CARNMT1, NRG2, SPINK14, ATP6V0E1, DAB2IP, UBE2D3, NUP188, C5orf46, RAPGEF2, ZNF608, DEPDC1B, TRIM7, GABRA2, ABL1, FRYL, PDLIM7, FREM3, TRMO, FGF2, ASPN, LPAR1, BRD3, ZNF883, PTGES, STX18, USP17L11, LCN12, C5orf58, FOXD4L6, KDR, HARS2, USP17L12, CLIC3, IL3RA, ZBTB5, PCDHA11, TMEM192, DRD1, FOXI1, TMED7, FCN2, SLC10A6, PCDHAC1, RABEPK, RAB14, TMEM171, ATP8A1, MSANTD3-TMEFF1, CXXC4, AREG, ZDHHC12, PF4V1, CFAP299, HNRNPD, MTHFD2L, TOR1B, GPR151, KIF12, LIMCH1, TGFBR1, TTC16, NR3C1, SPRY4, RALGDS, UBAC1, APC, HADH, IFNA1, NAA35, USP17L22, NPY2R, BCAR1, CENPC, EXOSC2, C9orf85, SCLT1, BMP3, TRIM23, SPARCL1, SCGB3A2, REXO4, PPID, DCP2, SPMIP10, C9orf57, ARLN, ALPK1, PMPCA, ADGRL3, PPA2, MAT2B, SPINK2, PCDHGB1, C9orf78, SMIM43, SOWAHA, MAMDC4, CRAT, LCN8, RXRA, TNFAIP8, RMI1, UGT2B15, CHRNA9, OSTC, NIPSNAP3A, INIP, CATSPER3, IL4, PRRC2B, KIF27, ELF2, ENTREP1, ZNF141, QRFPR, DPYSL3, HERC3, PCDHA4, LECT2, ZNF346, POLR2B, MAN2A1, FOXB2, LDHD, ANGPTL2, DOLK, TBC1D2, KIF3A, FBXO38, TRIM14, COL25A1, CSF1R, PITX1, OR13C4, CLK4, NAP1L5, PAXX, TCOF1, UBE2K, RAD23B, SLCO4C1, STATH, KLF3, PCDHGA7, ADH6, ZNF658, HTN1, GPRIN1, FNIP1, TENM2, IFNE, FSTL4, ABITRAM, PCDHAC2, FNIP2, PKN3, LMX1B, MTTP, ALB, PDE8B, METTL14, DTHD1, PCDHB11, NLN, ALDH1B1, GRK6, ASTN2, RAD50, QDPR, SGTB, FAM193A, SURF1, OR2V1, FOXD4L4, CDS1, COL27A1, VDAC1, ADAMTS2, CCDC69, NSD1, F2RL1, UCP1, PTPDC1, TSSK1B, TMEM231, ATOX1, SPATA31C1, UBE2B, MAML1, NWD2, PPIP5K2, SLC31A2, PCDHB15, TMEM252, GTF2H2C_2, ANXA3, IDNK, RBM27, ZNF354B, NACC2, NINJ1, SPTAN1, UTP3, SOHLH1, ECSCR, SPIN1, TMEM38B, PLAC8L1, TMCO6, COQ4, KLHL8, PTAR1, HINT1, SOX30, PCDHA6, CNTNAP3, PAPPA, NCAPG, PGCKA1, CSN1S1, FAM163B, WFS1, SLC27A4, AASDH, PLA2G12A, VPS13A, USP17L26, SMN1, RPL35, FBXW5, ZBED3, BBS12, PCDHGA2, FNBP1, BANK1, PAQR3, NAIP, MCC, SPATA24, P4HA2, PCDHGB5, PCGF3, TMEM184C, OR1B1, PAPSS1, SLC25A31, MAB21L2, PLPP7, HTR1A, TIGD4, HERC5, SETX, PDGFRB, RHOH, F2R, AUH, C4orf17, ATG12, FRMPD1, SPMIP2, OCLN, OTOP1, DDX41, PPP2R2B, RNF175, DAPP1, TRIM36, DSPP, OGN, PCYOX1L, TRIM61, MZB1, ANKRD31, PROB1, PRMT9, SPATA18, NSD2, TIGD6, PRELID1, FOXD4L5, SLC34A1, CXCL13, TAPT1, NDST3, ANAPC10, SLIT3, FDCSP, KCNIP1, GATB, PF4, OR13C8, UGT2B11, LCP2, SMC5, FBXL5, PCDHB2, EQTN, SMR3B, PLK4, RNF130, CNOT6L, PSMD5, ZNF367, PCDHB13, DGKQ, PHAX, C4orf36, GOLGA2, NR6A1, FGF1, DDX31, PITX2, PROM1, USP17L20, MED28, ALDOB, CYTL1, TMEM232, POLK, TNIP1, LHX3, TMEM268, PALM2AKAP2, IRGM, SH3RF2, SRD5A3, DNAJC25-GNG10, NHP2, TACC3, KLHL3, SHOX, IER5L, USP17L25, C4orf33, GC, SPATA31D1, ZNF79, GPR21, F2RL2, MGARP, COQ2, GK3, TMEM144, CEL, DMXL1, SHISA3, IL21, GRAMD2B, COL15A1, SLC25A2, CHIC2, SCAMP1, GEMIN5, TXK, UCK1, ADGRA3, DCAF16, LARP1, POMT1, NTRK2, ST6GALNAC4, NKX2-5, CAMSAP1, SPARC, CYSTM1, ZNF354A, GYPA, ABCA1, AGPAT2, LCN2, IFNA6, HMMR, ZFP62, KCNMB1, RNF20, FKBP15, EIF4E, ENTR1, LCN15, FUBP3, ANKRD20A1, NCBP1, NDUFA8, STOM, PCBD2, KLF9, FABP6, TMPRSS11E, GPSM1, EGFL7, GPRIN3, CCNG2, THG1L, IFNA8, DNAJB14, FABP2, SLC34A3, WDR5, MRPL22, STPG3, RNF208, LIN54, TMEM128, FRRS1L, ZNF169, PCDHGA9, PPEF2, SPATA31C2, CCKAR, DDIT4L, NXNL2, S100P, FEM1C, LRRTM2, PRRC1, CAMLG, SYT16, RPL26L1, LRRC70, SRP72, ANXA5, PCDHGA1, CDC25C, LCN1, SPP1, UGT8, GARNL3, C1QTNF7, RBPJ, LRBA, POLN, ANKRD18A, FGFBP1, PCDHB3, CDKN2A, GRPEL1, GFM2, ISCA1, NOXA1, PTBP3, SCD5, GABRA1, TLR10, ABLIM3, BTNL3, TXNDC15, XTBD1, CTRB2, TBCA, ADH1B, AGGF1, RNF150, PPWD1, FOXD4L3, RAPGEF6, NPM1, FAM13A, THAP6, SLC35A4, FAT2, CENPK, IL12B, ODAM, NEK6, USP17L21, ARL9, FGF5, TRMT44, CAMK2A, USP38, STXBP1, TRAM1L1, TMEM154, STPG2, CPLX1, SNAPC4, PTRH1, NUDT6, ABCG2, ENTPD2, DCUN1D4, PIERCE1, HNRNPAB, BMPR1B, TUSC1, FAM114A1, TIFAB, CDK20, PRR27, ATP10D, ADH4, UGT2A2, OR2V2, APBB3, ZCCHC7, PPP1R2B, ORM1, C5orf47, MAP1B, TLR2, SRA1, EPGN, CASP6, SEC24B, PCDHA3, TMA16, SNX2, OSTF1, CD74, PLAA, GRID2, GOLGA1, ZBED11, TLE1, TLR1, CAMK2D, TTLL11, MSX1, PPM1K, BRD3OS, KIAA0232, MAP9, HAVCR2, SPINK9, TDO2, DKK2, RNF224, CRMP1, AMBP, IZUMO3, LIAS, SMARCAD1, MINAR2, MAMDC2, PRRX2, SRP19, NPY1R, IFNA13, BLTP1, CAVIN4, OPRPN, FKTN, TMOD1, GCNT1, OR1J2, ANKDD1B, GABRA4, PAIP2, PCDHA1, GNRHR, CXCL11, BMP2K, PCDHB6, LTC4S, DTWD2, DCAF10, SURF2, YIPF5, GSTCD, SPINK7, STBD1, PYURF, SPOUT1, GYPE, GUF1, MAPK9, PRDM6, GABRA6, LRRC8A, SYNPO2, IARS1, NDUFAF2, ZFP37, UGT2B17, TLX3, TRAF1, KLB, CLRN2, TMED7-TICAM2, ASMTL, DBN1, DND1, GPX3, ADRB2, PJA2, SLC31A1, CPEB2, AJM1, DPP7, PIP5KL1, NOL8, STKLD1, CBY3, ETFDH, NDST1, C4orf51, ETF1, PDLIM5, LYAR, NUP54, CTXN3, KLHL2, CLTA, ZNF827, ERGIC1, SLC27A6, PDE5A, GRIA1, SLC12A2, EFNA5, LAP3, GIN1, RASGEF1B, FAM53C, CDC14B, GABRG2, CXCL6, PCDH7, EXOSC9, ENAM, ELAVL2, C5orf15, PARM1, TET2, CTSV, PCDHB8, SLC10A4, ARHGEF38, PCDHB9, MRPS18C

Column: oncotarget-08-15136-s007.xlsx-shared_genes-S-H-specific_loss_182
Caption: (5 genes, P = 0.0082), and death (5 genes, P = 0.0088) (Figure 3, **Supplementary Table 9**)
Genes (134): TBC1D28, TVP23C, LGALS9B, MTBP, LOXL2, NKX3-1, LGALS9C, MED9, CCDC144A, NKX2-6, TNFRSF13B, TMEM238L, SPECC1, FBXW10, C8orf58, UBB, EPN2, MAP2K3, ZNF286A, STC1, CDCA2, ATPAF2, TEKT3, ZNF287, TBC1D26, CLN8, PMP22, ARHGEF10, AKAP10, MYOM2, SACK1G, PDLIM2, DRG2, LRRC75A, CDRT4, TNFRSF10B, ELAC2, DLGAP2, TRPV2, NATD1, TNFRSF10C, TOP3A, TVP23B, RASD1, MYOCD, EVPLL, CCAR2, NCOR1, DRC3, FLCN, HS3ST3A1, COPS3, CDRT15L2, ALKBH5, ARHGAP44, PEMT, COX10, KBTBD11, TVP23C-CDRT4, SORBS3, GID4, COL14A1, ADAMDEC1, MIEF2, EGR3, ADAM7, ADORA2B, SCO1, KCNJ12, ADPRM, CDRT15, ZSWIM7, PLD6, FBXW10B, SMCR8, MAPK7, SLC25A37, GRAP, MYO15A, HS3ST3B1, CSMD1, MAP2K4, ZNF624, FLII, BIN3, SHISA6, USP22, R3HCC1, DNAH9, CHMP7, B9D1, TMEM11, KCTD9, RHOBTB2, TOM1L2, ULK2, PPP3CC, LLGL1, ALDH3A2, RAI1, ZNF18, CPXCR1, KCNJ18, FOXO3B, SHMT1, PRPSAP2, NEFL, RNF112, ENTPD4, CENPV, MPRIP, DHRS7B, SLC39A14, PIRT, ALDH3A1, TRIM16, ADAM28, MFAP4, NEFM, TNFRSF10A, SLC47A1, TTC19, MRPL13, PEBP4, PIGL, NT5M, TNFRSF10D, SLC47A2, TMEM220, GNRH1, DOCK5, SLC5A10, SREBF1, GRAPL

Column: oncotarget-08-15136-s007.xlsx-shared_genes-A-L-specific_gain_55
Caption: (5 genes, P = 0.0082), and death (5 genes, P = 0.0088) (Figure 3, **Supplementary Table 9**)
Genes (45): CEMIP, STAT1, MTHFS, C1D, MFSD6, TMED3, ANKRD34C, MINAR1, ZFAND6, STARD5, PDE1A, GLS, RASGRF1, SLC28A1, MORF4L1, PPP3R1, MESD, TLNRD1, PNO1, INPP1, TMC3, AKAP13, ABHD17C, MEX3B, SAXO2, ST20-MTHFS, FRZB, STAT4, AGBL1, NAB1, MYO1B, IL16, CFAP161, ZNF592, PDE8A, ALPK3, NEMP2, KLHL25, FAH, CTSH, DNAAF10, ADAMTS7, BCL2A1, ARNT2, DNAJC10

Column: oncotarget-08-15136-s007.xlsx-shared_genes-S-L-specific_gain_836
Caption: (5 genes, P = 0.0082), and death (5 genes, P = 0.0088) (Figure 3, **Supplementary Table 9**)
Genes (588): GOLGA8B, LRRC57, FAM24B, TMCO5A, GABPB1, SYCE1, CIB2, CUEDC2, TUBGCP2, EIF2AK4, TPM1, CASP7, PTPRE, PLA2G4F, NR2E3, DAPK2, GANC, C10orf90, OTUD7A, BORCS7, SNX22, PLA2G4E, PLCB2, WDR11, PSD, KATNBL1, RMDN3, HYKK, DPP8, TECTB, NUTM1, IREB2, ZWILCH, SMAD6, PCGF6, SPTBN5, ELL3, RFX7, RBPMS2, USP50, SLTM, PAK6, NT5C2, SPG11, SLC68A1, TSLIG3B, PYGO1, BBIP1, ICE2, PNO1, PNLIP, STK32C, MAPK6, CCR5, TIPIN, AS3MT, MYEF2, KLF13, ARHGAP11A, AFG2B, RAB11A, HAUS2, GABRA5, GABRG3, NKX6-2, BNIP2, FAM24A, PLPP4, CDAN1, FAM53B, LDHAL6B, EIF3J, GOLGA8F, DUOX2, C10orf143, SLC30A4, EMC7, PLA2G4B, RHOV, SLC18A2, ALS2CL, SNRPN, ZNF106, MEX3B, CCDC186, PNLIPRP2, FBN1, ATE1, TRIM8, GNB5, TMC3, NEDD4, HACD3, NOP10, GJD2, NSMCE4A, RTP3, MRPL13, SPESP1, PNLIPRP3, GCOM1, INPP5A, ADRB1, ZDHHC6, FRMD5, RPUSD2, CAPN3, FAM81A, PDCD11, FUOM, NBEAL2, RASGRP1, MFAP1, BCCIP, FYRD1, MINDY2, SKIC8, NKX1-2, IL16, PPP3R1, MTFMT, SFXN2, OAT, PATL2, APH1B, ADAM12, GOLGA6L7, CLRN3, ZNF770, UROS, POLR2M, CELF6, RORA, TCF12, TUBGCP4, SPRN, TGM7, CALHM3, WDR72, PIAS1, MYL3, AQR, INPP5F, ALDH1A2, JMJD7-PLA2G4B, ARL3, CA12, GLCE, PAQR5, CTDSPL2, EID1, MESD, CHRFAM7A, CHRNA5, EIF3A, C15orf62, PGBD4, HERC2, PPP1R14D, PARP6, CALY, NHLRC2, TMED3, CFAP46, GPR26, NRAP, CCDC12, MTMR10, PPIB, DUOXA1, KNDC1, JMJD7, PKM, MAPKBP1, ZNF511, SORD, SFR1, SLC12A1, LEO1, GLDN, BAG3, FHIP2A, ZNG1F, DPH6, SENP8, MEGF11, SPRED1, RPAP1, PLA2G4D, CFAP43, CHST14, OR8B12, B2M, SEC23IP, EMX2, GTF2A2, CDIN1, TTBK2, GALK2, ZNF609, NDUFAF1, LPCAT4, IDH3A, SKOR1, CCDC32, MORF4L1, TRIM69, CYP2E1, TLE3, OCA2, SH2D7, WDR76, GREM1, SPA17, SMC3, RAD51, NOX5, FMN1, ONECUT1, CCDC172, DENND4A, AVEN, GOLGA8T, XPNPEP1, FGFR2, FOXD4L6, CCR2, MNS1, ZSCAN29, PEAK1, NPAP1, TIPE3, CPXM2, AFAP1L2, TMOD2, CHRNA7, CALHM1, SLC51B, MAP2K5, TACC2, THSD4, SERINC4, SLC27A2, TYRO3, HMX3, LIPC, HABP2, STARD5, NEURL1, SNTB1, MGA, BTBD16, ANXA2, SECISBP2L, BCL2L10, MCMBP, ADAMTS7, MYO1E, DMXL2, AAGAB, FAM227B, ZNF280D, EMC4, FSIP1, KNL1, NSMCE3, IVD, TGM5, ADD3, GRK5, THBS1, ARNT2, TMIE, HEXA, SHF, TMEM202, TAF5, PIF1, DUSP5, LARP6, IQCH, SRP14, KNSTRN, UNC13C, GSTO1, AQP9, ARPP19, RPL4, TP53TG3D, ACTR1A, FANK1, DUSP22, STRC, UBE3A, ENO4, MGMT, BNIP3, GOLGA8O, TIAL1, ATOSA, FOXB1, OIP5, DOCK1, FGF7, ADAM8, SIAE, OAZ2, CILP, HTRA1, KBTBD13, ATRNL1, TCERG1L, VAX1, DISP2, BLOC1S6, LINGO1, CTSH, GCHFR, CALHM2, EPB42, DNAAF4, CHST15, LYSMD2, ETAA1, PDIA3, LTF, UTF1, ACSBG1, PRDX3, INTS14, MKI67, MINAR1, CHRM5, RASL12, CRABP1, SHC4, VENTX, C10orf88, MTG1, CCRL2, GABRB3, LHPP, CYP17A1, SLC24A1, BCL2A1, NANOS1, IGDCC4, TRPM7, GOLGA8G, FBXL15, PLEKHA1, DUOXA2, TEX9, UBAP1L, CEMIP, THAP10, DIS3L, TMOD3, MYO5A, GPAM, PDCD7, RAB27A, C2CD4B, MYZAP, DMBT1, MXI1, FOXI2, DNAJC17, SLC28A2, TMEM87A, TERB2, SORCS1, TEX36, PLEKHO2, RSL24D1, SLC12A6, CRIPTO, COL17A1, PAOX, LRRC27, PIGB, VPS13C, SNAPC5, GSTO2, BAHD1, SLC24A5, RTF1, ABHD17C, PDZD8, NDN, MYO9A, TJP1, CHRNA3, SEMA6D, CKMT1A, SPPL2A, FEM1B, HERC1, TRPM1, EDRF1, USP3, ACADSB, PRLHR, PANX3, ZFAND6, PPP2R2D, PDCD4, AP4E1, SORCS3, NUSAP1, NPS, VTI1A, USP8, PARP16, SPINT1, GFRA1, ZRANB1, EHD4, FAN1, PHGR1, MKRN3, CHRNB4, PNLIPRP1, GOLM2, ACSL5, GPR176, TRIP4, FAM204A, MAP1A, IKZF5, PTH1R, DLL4, PSTK, BMF, ANKDD1A, ATP10A, TP53BP1, CACUL1, SUFU, MAPDA, SLK, MTBP, RASGRF1, SPMIP5, TCF7L2, TDRD1, ST20-MTHFS, DENND10, TRUB1, ATP8B4, ABLIM1, MEIS2, CIAO2A, CCPG1, VWA2, ITPKA, INA, SHTN1, CCNB2, CFAP58, ANKRD34C, MAP2K1, RGS10, DNAJA4, HSPA12A, EBF3, TMEM62, PPIP5K1, PRAP1, RPS27L, PIERCE2, DUOX1, ATP5MK, UBR1, RAB11FIP2, ADRA2A, C10orf120, SERF2, HMG20A, BUB1B, LCMT2, CNNM2, CALML4, SPG21, C10orf95, ACTC1, ADAM10, INO80, OR8A1, GATM, COPS2, SMAD3, VPS18, CHAC1, APBA2, CYP19A1, SQOR, C1D, CLPX, RPLP1, SHOC2, ITGA11, STARD9, SNAP23, CCDC9B, CSNK1G1, SNURF, IGDCC3, ADGRA1, RBM20, INSYN2A, CTXN2, CLN6, TBC1D2B, C15orf61, CGNL1, CEP152, MAGEL2, FAH, HDC, SMNDC1, PSMA4, SCG3, SH3PXD2A, GCNT3, BUB3, TSPAN3, DHX32, GRAMD2A, FBXL22, ARHGAP11B, ENTREP2, ABRAXAS2, LRRC49, CORO2B, PCLAF, ECHS1, TLN2, GOLGA8A, ANP32A, TLNRD1, DNAAF10, ARMS2, EEF1AKMT2, CKMT1B, WBP1L, MTHFS, DCLRE1A, COXFA4L3, JAKMIP3, PRSS50, RAB8B, LACTB, MMP21, KCNK18, DTWD1, ITPRIP, LRRC2, LTK, ZFYVE19, MYO5C, ANKRD63, NFKB2, CUZD1, PWWP2B, SCG5, STN1, SFXN4, HMX2, HYPK, CCNDBP1, RYR3, LCTL, SNX1, PRTG, DPYSL4, CTBP2, UACA, C2CD4A, KIF23, VPS39, RNF111, GLRX3, EXD1, PLEKHS1, CHP1, CATSPER2, DUT

Column: oncotarget-08-15136-s007.xlsx-shared_genes-Shared_A-L_S-L-specific_gain_27
Caption: (5 genes, P = 0.0082), and death (5 genes, P = 0.0088) (Figure 3, **Supplementary Table 9**)
Genes (25): STARD5, TLNRD1, TMED3, ARNT2, ST20-MTHFS, PPP3R1, ABHD17C, RASGRF1, MESD, ADAMTS7, CEMIP, BCL2A1, MEX3B, MORF4L1, TMC3, FAH, ANKRD34C, MTHFS, C1D, IL16, MINAR1, ZFAND6, DNAAF10, CTSH, PNO1

Column: oncotarget-08-15136-s007.xlsx-shared_genes-S-L-specific_loss_22
Caption: (5 genes, P = 0.0082), and death (5 genes, P = 0.0088) (Figure 3, **Supplementary Table 9**)
Genes (19): LRRN3, RNF122, EIF4EBP1, GOT1L1, MAK16, KCNU1, NRG1, ZNF703, BRF2, UNC5D, ADGRA2, PLPBP, ERLIN2, ADRB3, POFUT3, DUSP26, TTI2, IMMP2L, RAB11FIP1

Column: oncotarget-08-15136.nxml--Genes
Caption: we identified 7 genes as strong candidates for therapeutic targeting in advanced ovarian cancer: DDB**1**  Analyses of candidate genes in the TCGA ovarian cancer database (TCGA, Provisional) with the cBioPortal toolPearsonDDB1ERCC1ERCC2PRPF19CDKN1BBCAT1MARK4
Genes (7): PRPF19, CDKN1B, ERCC2, BCAT1, DDB1, ERCC1, MARK4
